Paper: PMC12734430
Gene lists read by software from the paper's tables and supplementary files (Rummagene). Names were converted to human gene symbols, whatever the organism studied; row order is not kept.

Column: medicina-61-02223.nxml-Table_1-Gene
Genes (43): CD99L2, ARX, NF1, WWOX, RYR1, KCNQ2, GPT2, GNB1, NOS3, CYFIP1, SCN1A, HUWE1, MYO18A, TAF1, RARS2, UBA5, TOP2B, SLC35A2, SCN2A, MAGI2, PURA, NSD1, TECTA, DCX, PHACTR1, GRIN2A, RYR2, SPTAN1, NEDD4, TUBA1A, STXBP1, CALN1, CDKL5, KMT2D, FOXG1, SCN8A, CLCN6, WDR45, RYR3, ATP2A2, GRIN2B, CYFIP2, IARS2
